Source: Rummagene, which extracts columns of genes from supplementary tables. Genes are given as human symbols even where the study used another organism, and not in the table's order.

Genes (6): ARMC2, CCDC146, CCDC38, IFT74, TTC29, WDR19
Column: genes-15-01315.nxml-Table_4-Gene_Name

Paper: PMC11506864
